Paper: PMC7424762
Gene lists read by software from the paper's tables and supplementary files (Rummagene). Names were converted to human gene symbols, whatever the organism studied; row order is not kept.

Column: ddaa125.nxml--Human_gene
Caption: in Aβ42 toxicity, we next performed a small-scale, targeted, genetic screen of endocytic/exocytic genes (**Table 1**)  Screen for endocytic–exocytic genes on Drosophila lifespanCD2APCLCDYNAMINENDOAEPS15EPSINRAB4RAB5RAB7RAB8RAB10RAB11RAB14SNAP25VAMP2
Genes (10): RAB8A EPS15 CLC RAB5A VAMP2 RAB4A CD2AP RAB14 SNAP25 RAB10
